Gene lists read by software from the paper's tables and supplementary files (Rummagene). Names were converted to human gene symbols, whatever the organism studied; row order is not kept.

Genes (1137): AAMP, ABCG2, ABL1, ACE, ACE2, ACKR3, ACTB, ACTC1, ACVRL1, ADAM10, ADAM12, ADAM15, ADAM17, ADAM8, ADAM9, ADAMTS1, ADAMTS10, ADAMTS13, ADAMTS8, ADAMTS9, ADAMTSL1, ADAMTSL4, ADGRA2, ADGRA3, ADGRB1, ADGRB2, ADGRB3, ADGRE5, ADGRG1, ADGRL4, ADIPOQ, ADM, ADM2, ADORA2A, ADORA2B, ADORA3, ADTRP, AFP, AGER, AGGF1, AGK, AGO1, AGO2, AGR2, AGT, AGTR1, AGTR2, AHR, AIMP1, AKR1B1, AKT1, AKT2, AKT3, ALB, ALK, ALKBH8, ALOX12, ALOX15, ALOX5, AMOT, AMOTL1, AMOTL2, ANG, ANGPT1, ANGPT2, ANGPT4, ANGPTL1, ANGPTL3, ANGPTL4, ANGPTL6, ANGPTL7, ANPEP, ANTXR1, ANXA1, ANXA2, ANXA5, APELA, APEX1, APLN, APLNR, APOA1, APOE, APOH, APOLD1, APP, AQP1, AR, ARHGAP22, ARHGAP24, ARHGEF4, ARL6IP5, ARMS2, ARNT, ATF2, ATF3, ATF4, ATM, ATP2B4, ATP5IF1, ATP7A, AXL, AZU1, B2M, BACH1, BAIAP2, BAIAP2L1, BAIAP2L2, BAIAP3, BAX, BCAR1, BCAS3, BCL2, BCL2L1, BCL2L11, BDKRB1, BDKRB2, BDNF, BECN1, BGLAP, BIRC2, BIRC3, BIRC5, BMP1, BMP10, BMP2, BMP4, BMP6, BMP7, BMPER, BMPR1A, BMPR2, BMX, BPI, BRAF, BRCC3, BSG, BTG1, C1GALT1, C3, C5, CA9, CALCRL, CALR, CAMP, CAPN2, CAPN6, CARD10, CASP3, CASP7, CASP8, CASP9, CAV1, CBL, CCBE1, CCDC134, CCDC88A, CCL11, CCL19, CCL2, CCL20, CCL21, CCL23, CCL24, CCL28, CCL3, CCL4, CCL5, CCN1, CCN2, CCN3, CCN6, CCNA2, CCNB1, CCND1, CCR1, CCR10, CCR3, CCR4, CCR5, CCR6, CCR7, CD151, CD160, CD163, CD24, CD248, CD276, CD34, CD36, CD38, CD40, CD40LG, CD44, CD47, CD82, CDC25C, CDC42, CDH1, CDH13, CDH2, CDH5, CDK1, CDK2, CDK4, CDK5, CDK6, CDKN1A, CDKN1B, CDKN2A, CDKN3, CEACAM1, CEBPB, CEMIP2, CFH, CGA, CHGA, CHI3L1, CHRDL1, CHRDL2, CHRNA7, CHUK, CIB1, CITED4, CLDN5, CLEC14A, CLIC4, CMKLR1, CNMD, CNR2, COL13A1, COL15A1, COL18A1, COL1A1, COL1A2, COL22A1, COL4A1, COL4A2, COL4A3, COL4A4, COL4A5, COL4A6, COL5A1, COL7A1, COL8A1, COL8A2, COX5A, CP, CPB2, CPQ, CRBN, CREB1, CREB3L1, CREBBP, CRIM1, CRIPTO, CRP, CRYAA, CSF1, CSF1R, CSF2, CSF3, CSNK2A1, CSPG4, CTNNA1, CTNNB1, CTNND1, CTSB, CTSD, CTSL, CTTN, CX3CL1, CX3CR1, CXCL1, CXCL10, CXCL11, CXCL12, CXCL16, CXCL17, CXCL2, CXCL5, CXCL6, CXCL8, CXCL9, CXCR1, CXCR2, CXCR3, CXCR4, CYBA, CYBB, CYCS, CYLD, CYP1B1, CYP2C19, CYP2C9, CYP3A4, DAB2IP, DCN, DDAH1, DDB1, DICER1, DKK1, DLL1, DLL4, DNMT1, DNMT3A, DPP4, DUSP1, E2F1, E2F7, E2F8, ECM1, ECSCR, EDIL3, EDN1, EDN2, EDNRA, EDNRB, EFEMP1, EFNA1, EFNA3, EFNB1, EFNB2, EFNB3, EGF, EGFL6, EGFL7, EGFR, EGLN1, EGR1, EGR3, EIF2AK3, EIF4E, EIF4EBP1, ELANE, ELAVL1, ELK3, ELN, EMC10, EMILIN2, EMP2, ENG, ENPEP, ENPP2, EP300, EPAS1, EPHA1, EPHA2, EPHA3, EPHA4, EPHB1, EPHB2, EPHB3, EPHB4, EPO, EPOR, ERAP1, ERBB2, ERBB3, EREG, ERG, ERN1, ESM1, ESR1, ESR2, ESRRA, ETS1, ETS2, ETV1, ETV6, ETV7, EZH2, F10, F11R, F2, F2R, F2RL1, F3, F5, F8, FABP4, FAP, FAS, FASLG, FASN, FBLN1, FBLN5, FBXW7, FCGR3A, FGF1, FGF10, FGF18, FGF2, FGF3, FGF4, FGF6, FGF7, FGF9, FGFBP1, FGFR1, FGFR2, FGFR3, FGFR4, FIBP, FILIP1L, FKBP5, FKBPL, FLNA, FLT1, FLT3, FLT4, FMNL3, FN1, FOLH1, FOS, FOXA1, FOXC2, FOXJ2, FOXM1, FOXO1, FOXO3, FOXP1, FPR1, FSTL1, FUT1, FZD4, FZD5, GAB1, GAB2, GADD45A, GAL, GAS6, GATA1, GATA2, GATA4, GATA6, GDF15, GDF2, GFAP, GH1, GHRL, GHSR, GIT1, GJA1, GJA5, GLI1, GLUL, GNA13, GPNMB, GPR4, GREM1, GRN, GRP, GSK3B, GTF2I, H2AX, HADHA, HAND2, HAS1, HAS2, HBEGF, HDAC1, HDAC5, HDAC6, HDAC7, HDAC9, HDGF, HECW2, HEY1, HFE, HGF, HGS, HHEX, HIF1A, HIF1AN, HIF3A, HIPK1, HIPK2, HK2, HLA-G, HMGA1, HMGA2, HMGB1, HMGCR, HMMR, HMOX1, HOXA5, HOXB13, HOXB9, HOXD3, HPSE, HPSE2, HRAS, HRG, HRH1, HSP90AA1, HSPA4, HSPA5, HSPB1, HSPB6, HSPG2, HTATIP2, HTN1, HTRA1, HYAL1, ICAM1, ID1, ID2, ID3, ID4, IDH1, IFI27, IFNA1, IFNA2, IFNB1, IFNG, IGF1, IGF1R, IGF2, IGFBP1, IGFBP2, IGFBP3, IGFBP4, IGFBP5, IGFBP7, IKBKB, IKBKG, IL10, IL11, IL12A, IL12B, IL13, IL15, IL17A, IL17F, IL18, IL1A, IL1B, IL1RAPL2, IL1RN, IL2, IL20, IL24, IL2RA, IL3, IL32, IL33, IL37, IL4, IL5, IL6, IL6R, IL6ST, IL7, IL9, ILF3, ILK, ING1, ING4, INHBA, INS, INSL6, INSR, IQGAP1, IRS1, ISM1, ITFG1, ITGA1, ITGA2, ITGA2B, ITGA3, ITGA4, ITGA5, ITGA6, ITGAV, ITGAX, ITGB1, ITGB1BP1, ITGB2, ITGB3, ITGB4, ITGB5, ITGB8, JAG1, JAK1, JAK2, JAM2, JAM3, JMJD8, JUN, JUP, KDM5A, KDR, KISS1, KIT, KITLG, KLF2, KLF4, KLF5, KLHL20, KLK14, KLK3, KNG1, KRAS, KRIT1, KRT18, LAMA2, LAMA4, LAMA5, LAMB1, LAMB2, LAMC1, LAMC2, LAMTOR5, LCN2, LDHA, LEF1, LEP, LEPR, LGALS1, LGALS3, LGALS9, LIF, LMO2, LOX, LOXL2, LPAR1, LRG1, LRP5, LTA, LTB4R2, LYVE1, MACC1, MAGI1, MAGI2, MAP2K1, MAP2K5, MAP3K5, MAP3K7, MAPK1, MAPK10, MAPK14, MAPK3, MAPK7, MAPK8, MAPK9, MCAM, MCL1, MCTS1, MDK, MDM2, MED28, MEIS1, MELTF, MEN1, MEOX2, MERTK, MET, METAP1, METAP2, MFGE8, MGAT5, MGMT, MIA3, MIF, MINAR1, MKI67, MMP1, MMP10, MMP12, MMP13, MMP14, MMP15, MMP19, MMP2, MMP3, MMP7, MMP8, MMP9, MMRN2, MPL, MPO, MSN, MST1R, MTA1, MTDH, MTOR, MUC1, MXRA8, MYC, MYCN, MYDGF, MYH9, NAMPT, NAXE, NCAM1, NCBP2AS2, NCKIPSD, NDP, NDRG1, NDRG2, NDRG3, NDRG4, NECTIN4, NEO1, NES, NF1, NFATC2, NFE2L2, NFKB1, NFKBIA, NGF, NGFR, NINJ1, NME1, NODAL, NOL7, NOS1, NOS2, NOS3, NOTCH1, NOTCH2, NOTCH3, NOTCH4, NOX1, NOX4, NOX5, NPR1, NPTX1, NPY, NR1H2, NR2F2, NR3C1, NR4A1, NRARP, NRAS, NRCAM, NRG1, NRP1, NRP2, NRXN1, NRXN3, NTN1, NTN4, NTRK1, NTRK2, NUCLEOLIN, NUDT6, NUS1, OPTC, OR10J5, OS9, OSM, OTULIN, PAK1, PANK2, PARP1, PARVA, PAX2, PCNA, PDCD10, PDCD6, PDCL3, PDE3B, PDE4A, PDGFA, PDGFB, PDGFC, PDGFD, PDGFRA, PDGFRB, PDK1, PDPK1, PDPN, PECAM1, PENK, PF4, PF4V1, PFKFB3, PGF, PGK1, PGR, PI4KA, PI4KB, PIGF, PIK3C2A, PIK3CA, PIK3CB, PIK3CD, PIK3CG, PIK3R1, PIK3R2, PIK3R6, PIM1, PITRM1, PKD1, PKD2, PKM, PKNOX1, PLA2G3, PLAT, PLAU, PLAUR, PLCG1, PLEKHG5, PLG, PLN, PLPP3, PLXDC1, PLXDC2, PLXNA1, PLXNB1, PLXNC1, PLXND1, PML, POFUT1, PON1, POSTN, PPARA, PPARD, PPARG, PPARGC1A, PPIG, PPP1R16B, PRCP, PRKAA1, PRKAA2, PRKCA, PRKCB, PRKCD, PRKD1, PRKD2, PRKX, PRL, PRNP, PROCR, PROK1, PROK2, PROKR1, PROKR2, PROM1, PROS1, PROX1, PRSS23, PSEN1, PSMD4, PTAFR, PTEN, PTGER2, PTGER4, PTGES, PTGIS, PTGS1, PTGS2, PTK2, PTK2B, PTK7, PTN, PTP4A3, PTPN11, PTPN14, PTPN3, PTPN6, PTPRB, PTPRM, PTTG1, PTX3, PXN, RAB13, RAC1, RACK1, RAF1, RAMP2, RAP1A, RAP1B, RAPGEF2, RAPGEF3, RARA, RARRES2, RASA1, RASGRP1, RASIP1, RB1, RBCK1, RBPJ, RBX1, RCAN1, RCAN2, RECK, RELA, REM1, REN, RET, RETN, RGCC, RHO, RHOA, RHOB, RHOC, RHOD, RHOJ, RLN2, RNASE1, RNF213, RNF31, RNGTT, RNH1, ROBO1, ROBO3, ROBO4, ROCK1, ROCK2, RPS6KB1, RRAS, RRM2, RSPO3, RTN4, RUNX1, RUNX2, RUNX3, S100A1, S100A13, S100A4, S1PR1, S1PR2, S1PR3, SARS1, SAT1, SCG2, SCG3, SCUBE2, SCUBE3, SDC1, SDC2, SDC4, SDCBP, SELE, SELL, SELP, SEMA3A, SEMA3B, SEMA3C, SEMA3E, SEMA3F, SEMA4A, SEMA4D, SEMA5A, SEMA6A, SERPINA4, SERPINB5, SERPINC1, SERPINE1, SERPINF1, SERPINH1, SETD2, SFRP1, SFRP2, SGK1, SH2B3, SH2D2A, SH3BP1, SHARPIN, SHB, SHC1, SHH, SHROOM2, SIK2, SIRT1, SIRT2, SLC16A1, SLC17A5, SLC2A1, SLC2A3, SLIT2, SMAD1, SMAD2, SMAD3, SMAD4, SMOC2, SOAT1, SOCS3, SOCS6, SOD1, SOD2, SOX17, SOX18, SOX2, SP1, SP100, SPARC, SPATA13, SPHK1, SPHK2, SPON1, SPON2, SPP1, SPRED1, SPRY1, SPRY2, SRC, SRF, SRPK1, SRPX2, SST, SSTR2, STAB1, STAB2, STAT1, STAT3, STAT5A, STAT5B, STC1, STIM1, STK11, STS, STUB1, SUCNR1, SULF1, SYK, SYNJ2BP, TAC1, TACR1, TARS1, TBK1, TBXA2R, TBXAS1, TEAD4, TEK, TERT, TET2, TF, TFAP2A, TFCP2, TFPI2, TGFA, TGFB1, TGFB2, TGFB3, TGFBI, TGFBR1, TGFBR2, TGFBR3, TGIF1, TGM2, THBD, THBS1, THBS2, THBS4, THPO, THSD7A, TIE1, TIMP1, TIMP2, TIMP3, TJP1, TKT, TLN1, TLR2, TLR3, TLR4, TLR9, TMIGD2, TMSB4X, TNC, TNF, TNFAIP2, TNFRSF11B, TNFRSF12A, TNFRSF1A, TNFRSF1B, TNFSF10, TNFSF11, TNFSF12, TNFSF15, TNMD, TNN, TNNI1, TNNI2, TOP1, TP53, TP63, TP73, TRAF2, TRAF3, TRAF6, TRPC6, TSGA10, TSHR, TSPAN12, TSPO, TTR, TUG1, TWIST1, TXN, TXNIP, TYMP, UBC, UGT1A1, UNC13D, UNC5B, UQCRB, USP20, VASH1, VASH2, VAV2, VAV3, VCAM1, VCAN, VCL, VDR, VEGFA, VEGFB, VEGFC, VEGFD, VEZF1, VHL, VIM, VLDLR, VTN, VWF, WARS1, WARS2, WIF1, WNT2, WNT5A, WNT7A, WNT7B, WT1, XBP1, XIAP, YAP1, YARS1, YBX1, YJEFN3, YY1, ZC3H12A, ZEB1, ZNF304
Column: Table_1.xlsx-Table_S1-Table_S1_Angiogenesis-related_genes_from_GeneCards
Caption: criteria were protein coding genes and relevance scores greater than the median value ( **Supplementary Table S1**)  Click here for additional data file

Genes (48): ACVRL1, AGGF1, AMOT, ANG, ANGPTL3, ANGPTL4, ATP5IF1, BTG1, C1GALT1, CANX, CDH13, CHRNA7, COL4A2, COL4A3, CXCL8, EGF, EMCN, EPGN, ERAP1, FOXO4, HTATIP2, IL17F, IL18, MYH9, NF1, NOTCH4, NPPB, NPR1, NUCLEOLIN, PF4, PLG, PML, PROK2, RHOB, RNH1, ROBO4, RUNX1, SCG2, SERPINF1, SHH, SPHK1, SPINK5, STAB1, TGFB2, THY1, TNFSF12, TNNI3, VEGFA
Column: Table_1.xlsx-Table_S2-Table_S2_Angiogenesis-related_genes_from_MSigDB
Caption: criteria were protein coding genes and relevance scores greater than the median value ( **Supplementary Table S1**)  Click here for additional data file

Genes (249): ABL1, ACVRL1, ADAM15, ADAM9, ADAMTS13, ADGRG1, ADM2, AFP, AGO2, AGTR1, AIMP1, ALB, ANG, ANGPTL1, ANGPTL6, ANXA2, APEX1, APLN, APOA1, AR, ATF3, BAIAP2L2, BAX, BIRC5, BMP10, BMP4, BMPER, BSG, CALR, CANX, CAPN2, CCBE1, CCDC134, CCL19, CCL20, CCL21, CCL23, CCNA2, CCNB1, CD151, CD163, CD24, CD248, CD34, CDC25C, CDH13, CDK1, CDK4, CDK5, CDKN2A, CDKN3, COL15A1, COL1A1, COL1A2, COL4A1, COL4A2, COL7A1, CP, CPQ, CRIPTO, CRP, CSPG4, CTNNA1, CTTN, CXCL10, CXCL12, CXCL2, CYP2C19, CYP2C9, CYP3A4, DAB2IP, DCN, DKK1, DLL4, DNMT1, DNMT3A, DUSP1, E2F1, E2F8, ECM1, EDIL3, EFNA1, EFNA3, EGR1, EPHA2, ERBB3, ESM1, ESR1, ETS2, EZH2, FABP4, FASN, FBLN1, FGFR4, FIBP, FKBPL, FOS, FOXM1, FOXO1, FPR1, GAB2, GDF2, GIT1, GJA1, GJA5, GLUL, GRN, HAND2, HDAC5, HDAC7, HEY1, HGF, HGS, HIF1AN, HMGA1, HMMR, HRAS, HRG, HSP90AA1, HSPA4, HSPA5, HSPB1, HTATIP2, ID1, IFI27, IGF2, IGFBP1, IGFBP3, IKBKG, IL1RN, IL32, IL33, ILF3, ITGA2, ITGA5, ITGA6, ITGAV, ITGB1BP1, ITGB4, KISS1, LAMA4, LAMA5, LAMC1, LCN2, LEF1, LGALS1, LGALS3, LOX, LOXL2, LRG1, LYVE1, MAPK3, MCAM, MCTS1, MDK, MEN1, MFGE8, MGAT5, MIF, MKI67, MMP14, MMP9, MYDGF, NCKIPSD, NDRG1, NDRG2, NDRG3, NES, NGFR, NME1, NOL7, NOTCH3, NR4A1, PAK1, PARP1, PCNA, PDCD6, PDCL3, PDGFA, PDGFB, PDGFRA, PDGFRB, PECAM1, PI4KB, PKD1, PKM, PLAU, PLCG1, PLG, PLPP3, PLXDC1, PLXNA1, PLXNC1, PLXND1, PON1, PPARD, PRKAA2, PRKCA, PRKCD, PRKD2, PSMD4, PTGES, PTGIS, PTK2, PTK7, PTP4A3, PTTG1, RBCK1, RCAN1, RGCC, RHOB, RHOC, RNASE1, RNF213, ROBO1, RRM2, RSPO3, S100A1, SEMA3B, SEMA3F, SERPINA4, SERPINE1, SERPINH1, SFRP1, SHARPIN, SHC1, SOCS3, SOX18, SPARC, SPHK1, SPON2, SPP1, SRC, SRPK1, STAB2, STC1, TBXA2R, TERT, TFPI2, THBS1, THBS4, THY1, TKT, TRAF2, TTR, TXN, UGT1A1, UQCRB, VWF
Column: Table_1.xlsx-TableS3-Unnamed_0
Caption: criteria were protein coding genes and relevance scores greater than the median value ( **Supplementary Table S1**)  Click here for additional data file

Genes (97): ABL1, ADAM15, ADAM9, ADM2, ANGPTL1, APEX1, APLN, BAIAP2L2, BAX, BIRC5, BSG, CCDC134, CCL20, CCNA2, CCNB1, CD151, CDC25C, CDK1, CDK4, CDK5, CDKN2A, CDKN3, CTTN, CYP2C9, CYP3A4, DNMT3A, E2F1, E2F8, EFNA3, ESR1, EZH2, FIBP, FOXM1, GIT1, GJA5, GRN, HDAC5, HDAC7, HEY1, HGS, HMGA1, HMMR, HRAS, HRG, HSP90AA1, HSPA4, HSPA5, HSPB1, HTATIP2, IGFBP3, ILF3, ITGA5, ITGAV, ITGB1BP1, LGALS1, LGALS3, LOX, MAPK3, MCTS1, MEN1, MGAT5, MKI67, MMP14, MMP9, NDRG1, NDRG2, NDRG3, NME1, NOL7, PARP1, PDCD6, PDCL3, PI4KB, PKM, PLXDC1, PLXNA1, PON1, PPARD, PRKCD, PSMD4, PTTG1, RBCK1, RGCC, RHOC, ROBO1, RRM2, SEMA3F, SERPINE1, SHARPIN, SHC1, SPHK1, SPP1, SRPK1, TKT, TRAF2, TTR, TXN
Column: Table_1.xlsx-Table_S4-gene
Caption: criteria were protein coding genes and relevance scores greater than the median value ( **Supplementary Table S1**)  Click here for additional data file

Paper: PMC9712199
